Gene lists read by software from the paper's tables and supplementary files (Rummagene). Names were converted to human gene symbols, whatever the organism studied; row order is not kept.

Genes (13): CDK1 CDK2 FLT1 JAK2 JAK3 KCNA3 KDR MAPK8 MMP12 MMP13 PDPK1 PPARG STAT3
Column: SCIENTIFICA2022-9130252.nxml--Protein_target

Paper: PMC9467824
